Paper: PMC13625376
Source: Rummagene, which extracts columns of genes from supplementary tables. Genes are given as human symbols even where the study used another organism, and not in the table's order.

Column: v1.xml-Table_1-Member
Genes (23): ABHD14A, ABHD8, ABHD15, ABHD1, ABHD10, ABHD18, ABHD5, ABHD16A, ABHD16B, ABHD17C, ABHD4, ABHD12, ABHD17A, EPHX3, EPHX4, ABHD6, ABHD11, ABHD2, ABHD17B, ABHD14B, ABHD3, ABHD12B, ABHD13
